Paper: PMC11430599
Source: Rummagene, which extracts columns of genes from supplementary tables. Genes are given as human symbols even where the study used another organism, and not in the table's order.

Column: cancers-16-03139.nxml-Table_1-Receptor
Genes (6): ICAM1, SCARB2, FCGRT, CD55, KREMEN1, PVR
